Source: Rummagene, which extracts columns of genes from supplementary tables. Genes are given as human symbols even where the study used another organism, and not in the table's order.

Genes (22): KDM4B, FTL, PPA1, IL32, DES, ACTG1, DSTN, LGALS4, CFL1, DBI, PIGR, NPM1, SYNGR2, PPIA, RPLP0, KDM1B, FLNA, NME2, HSPE1, EIF3C, HLA-A, TMSB4X
Column: fcell-09-629893.nxml--Ensemble_number
Caption: DEGs after treatment. A total of 132 mRNA were found to be significantly different. **Table 1**  Top 30 differentially expressed genes in CRC cells after IFN-γ or PBS treatmentMT-ATP6KDM1BTMSB4XFTLRPLP0ACTG1ND1DESFLNAAC005943.2PPIAKDM4BRP11-350J20.12NPM1CFL1LGALS4ND6HMGN1P36HLA-ANME2IL32PIGREIF3CHSPE1DBIPPA1DSTNSYNGR2

Genes (25): PPIA, HSPE1, PIGR, KDM1B, MT-ND6, CFL1, FLNA, RPLP0, IL32, NPM1, DBI, EIF3C, ACTG1, KDM4B, TMSB4X, HLA-A, MT-ND1, MT-ATP6, NME2, DES, PPA1, DSTN, FTL, LGALS4, SYNGR2
Column: fcell-09-629893.nxml--GeneSymbol

Paper: PMC7959841
